Paper: PMC6177195 (part 3 of 4)
Gene lists read by software from the paper's tables and supplementary files (Rummagene). Names were converted to human gene symbols, whatever the organism studied; row order is not kept.

Column: pone.0205180.s013.xlsx-HUGO-All_DAGs_coding_genes-cosmic
Caption: (SNPs) identified in their genomic loci (diabetes-associated gene: DAG; p-value < 5 x 10−8; **S8 Table**)  Selected DAGs and validated seeds.(XLSX)  Click here for additional data file
Genes (433): G6PC2, ACSL1, KIAA1671, TFAP2B, MAPK10, TCF19, HHIP, SLC44A4, RSPO3, VARS2, PHTF1, AVPR2, GATAD2A, GPSM3, HLA-DQA2, EHMT2, TRIM66, E2F3, HMGCR, COL27A1, GIPR, SLC16A11, HMGA1, MAGI3, CDH13, TH, VPS33B, FUBP1, TRIM40, STK33, UBE2E2, GRB14, CACNG1, MLXIPL, HAPLN4, EFR3B, ZFAND3, LY6G6D, GDF5, ZBTB12, SLC2A2, AKR1C2, HIPK1, FOXA2, AKAP19, PCDH15, HLA-B, FIGN, MICB, GABBR1, MAPK8IP1, ANK1, VEPH1, TNNI3K, HNF1A, ITIH4, DNM3, PSMB8, DDR1, RAB5B, H3C2, BCL3, PXDNL, SCARB1, APOC1, OASL, IL6, RASGRP1, INSR, RREB1, CCNQ, HMGA2, POC5, IKZF4, PBRM1, HLA-C, NRXN3, C6orf47, TCF4, HIP1, KLF13, MTIF3, NTRK2, QPCTL, CLEC2D, APOE, IGF2BP2, NRG3, HS6ST3, H3C11, BLTP1, ADAMTS9, ADRB3, NOTCH4, DOCK7, SLC30A8, EYA2, HORMAD2, SYNGAP1, AP4B1, ZFP57, GAB3, PGPEP1, GSDMB, PRRC2A, PEMT, HNF4A, BTN3A3, IL2RA, HOXA11, HMG20A, NLRC3, BCL2L15, GTF2H4, CDKAL1, NPAS3, HGF, SH2B1, GCKR, AGER, LDLR, KCNMA1, HLA-DOA, PCSK9, IL27, HOXC12, CCDC68, SMG6, SIRPG, IDE, KCNK16, VARS1, TCF7L2, TNXB, DGKB, SH2B3, ABCA1, ELAVL4, MACROD1, HSPA1L, PRKN, MAP2K5, SPOCK1, ASB4, TYK2, CFB, RNLS, AGBL4, FADS1, SKAP2, FAF1, GCK, ADRB2, ADCY9, FLOT1, SBK1, GLUD1, H4C13, CEL, FOXO3, PSORS1C1, LY6G5B, CCDC92, RSBN1, SUMO4, POLR2M, NISCH, SCARB2, INS, SCN10A, PPT2, KANK1, VNN1, PGM1, TSBP1, IGF1, RMC1, HYDIN, FCHSD2, AFG2A, IFIH1, HLA-DPB1, TRIM10, ABCF1, PACS1, RPTOR, CPEB4, RBMS1, CETP, SNX10, TENM2, GLIS3, NT5C2, UCP1, TRIM31, MC3R, SUGP1, DAB1, GALNT2, MPIG6B, HLA-F, PYY, BLK, CAPN10, LMX1B, ARL15, LAMA1, ADIPOQ, PEPD, RNF220, ADCY5, KIF11, C6orf15, NOTCH2, FGF14, DMXL2, SYN2, HNF1B, APOB, CADM2, IRS2, FTO, TAF11, ZFP36L1, AVP, MSH5, CDKN2B, VTI1A, THADA, COBLL1, PTPN1, GHRL, PTPRO, DPYSL5, MRPL33, SBF2, PPP1R3A, IRS1, SLC16A13, LIPC, RNF5, TNF, BAG6, HLA-DOB, ATP6V0A2, LRIG1, GPANK1, MTNR1B, KCNQ1, LMO7, MPHOSPH9, TBL2, FOXP3, ILRUN, PRDM10, KAT8, MOG, HLA-DQA1, MADD, ZNRF3, UCP2, HSPA1B, GPD2, NAA25, SRR, PPP2R2C, RARB, PRKD2, ERBB3, USP37, SIM1, WFS1, RETN, PRSS16, TAP1, POU6F2, SLC44A5, CD226, PROX1, DCST2, CLIC5, LINGO2, GNAT2, FCRL3, PLTP, CRY2, NMU, IGF1R, FAM13A, LIPH, SPRED1, PDGFC, APOM, BDNF, ATP2A1, CTSH, GRK5, KLF11, R3HDML, SLC39A8, ABHD16A, ABCG8, NEUROD1, ALDH2, GCGR, OAS1, ADCY3, TBC1D4, AACS, GPSM1, WHR1, RNF39, POU5F1, HOXC4, SFXN2, AGRP, RABEP2, TLE1, NCAM2, LEPR, AP3S2, CTLA4, AQP2, TOMM40, APOA5, ARAP1, C2, NAV1, PNLIPRP3, POMC, CD69, MUCL3, SKIC2, TRIM26, SEC16B, PSRC1, TAL1, SDC3, OR5V1, SLC6A14, CLIP1, MIPOL1, HLA-DMA, EHBP1, PPARGC1B, PTPN22, RABEP1, PAX4, HLA-DQB2, HLA-DRA, ABCC8, TNFAIP8, SGSM2, BRD2, LY6G6C, SMAD6, HOXB3, SLC16A1, LEP, ITPR1, UCP3, BTN2A1, LTA, WARS2, CENPW, MAEA, UBASH3A, ZC3H4, CMIP, BTN3A2, HSD17B12, ENPP1, NT5DC2, TUBB, CCDC12, AKT2, GRID1, ST6GAL1, C1QTNF6, CEP128, SLC17A1, ZMIZ1, SLC17A3, RASA2, JAZF1, AGPAT1, ZZZ3, GBE1, GRIA4, BTNL2, KCNK3, KNG1, MTCH2, MICA, IGF2, PRC1, FHIT, RFX7, CLEC16A, SGCG, LHX2, VPS26A, MUC21, CCR5, H3C12, BACH2, DDX39B, PPARG, MAU2, ESR1, ZNF165, NR0B2, MRAP2, MC4R, TAP2, NUDT3, OR51B5, COL11A2, TBX15, POLR1H, ZKSCAN4, WDR46, LPL, LYRM4, KCNJ11, ITPR3, PRKCH, PTPRD, ETV5, CELSR2, BCL2, PCSK1, STARD10

Column: pone.0205180.s013.xlsx-HUGO-All_DAGs_coding_genes-bioparadigms_slc
Caption: (SNPs) identified in their genomic loci (diabetes-associated gene: DAG; p-value < 5 x 10−8; **S8 Table**)  Selected DAGs and validated seeds.(XLSX)  Click here for additional data file
Genes (15): SLC17A1, SLC17A3, MTCH2, SLC44A4, SLC16A13, SLC30A8, SLC2A2, SLC16A11, UCP1, SLC16A1, SLC6A14, SLC39A8, SLC44A5, UCP3, UCP2

Column: pone.0205180.s013.xlsx-HUGO-All_DAGs_coding_genes-cd
Caption: (SNPs) identified in their genomic loci (diabetes-associated gene: DAG; p-value < 5 x 10−8; **S8 Table**)  Selected DAGs and validated seeds.(XLSX)  Click here for additional data file
Genes (10): LEPR, CTLA4, CD69, CCR5, INSR, SIRPG, NECTIN2, DDR1, CD226, IGF1R

Column: pone.0205180.s013.xlsx-Validated_184_DAGs_by_network--Unnamed_2
Caption: (SNPs) identified in their genomic loci (diabetes-associated gene: DAG; p-value < 5 x 10−8; **S8 Table**)  Selected DAGs and validated seeds.(XLSX)  Click here for additional data file
Genes (151): IFIH1, PPARG, ABCG8, POLR1H, GTF2H4, KIF11, JAZF1, CDKAL1, TOMM40, CLIP1, ITIH4, PCSK9, ACSL1, RABEP2, PEAK1, LEPR, HLA-DRA, TUBB, MAGI3, HLA-F, ALDH2, HSD17B12, PROX1, LRIG1, FTO, BAG6, ESR1, FUBP1, INS, HIP1, HLA-DQA2, PTPRO, FOXO3, HLA-DPB1, HLA-B, TNXB, EHMT2, MADD, ABCF1, MTNR1B, ITPR1, PEPD, LDLR, AP4B1, GCKR, FLOT1, GNAT2, GABBR1, TAP2, BDNF, APOM, PLTP, E2F3, H3C2, SH2B1, HLA-C, PSMB8, PRKD2, NUDT3, SGF29, RNF5, POU5F1, APOB, FAF1, PRKN, TAP1, RARB, HLA-DMA, BCL2L15, KIAA1671, RAB5B, KCNMA1, TRIM26, PPP1R18, TAL1, SPOCK1, OAS1, ADIPOQ, ANK1, RPTOR, BTN2A1, APOE, ADCY3, HLA-DOB, RABEP1, APOC1, IDE, CD226, SH2B3, KANK1, C2, PTPRD, KNG1, IGF1R, HLA-DOA, IGF1, LIPC, GDF5, HLA-DQA1, GBE1, APOA5, NISCH, IGF2, BCL2, ABHD16A, MAEA, HNF1B, CFB, FHIT, ATP2A1, TNF, TAF11, TCF19, AGPAT1, CETP, SCARB2, TCF7L2, TYK2, ABCA1, VARS1, MACROD1, MRPL33, DDR1, MTCH2, AACS, VPS33B, NELFE, DAB1, DDX39B, RBMS1, LYRM4, SLC2A2, BCL3, LTA, TBL2, HNF4A, DMXL2, QPCTL, FAM13A, HMGA2, GRK5, ERBB3, ZZZ3, CDH13, LPL, NCAM2, MAP2K5, NECTIN2, GPANK1, HLA-DQB2, FOXA2

Column: pone.0205180.s013.xlsx-Validated_184_DAGs_by_network--Unnamed_19
Caption: (SNPs) identified in their genomic loci (diabetes-associated gene: DAG; p-value < 5 x 10−8; **S8 Table**)  Selected DAGs and validated seeds.(XLSX)  Click here for additional data file
Genes (77): JAZF1, GNAT2, TOMM40, KANK1, PROX1, PEPD, GDF5, FOXA2, ADCY3, MAEA, HLA-C, ADIPOQ, HNF4A, ATP2A1, MAP2K5, ITIH4, IFIH1, FAM13A, PLTP, ZZZ3, TAL1, OAS1, DMXL2, MTCH2, FOXO3, GCKR, RARB, GRK5, MTNR1B, FHIT, FUBP1, FAF1, CETP, APOB, MADD, LPL, HIP1, KCNMA1, BDNF, PPARG, LIPC, QPCTL, ALDH2, IGF1R, HNF1B, PTPRD, SH2B1, TAP2, SH2B3, BCL2, BCL2L15, INS, KNG1, CLIP1, HSD17B12, PRKN, GBE1, APOE, SLC2A2, LEPR, NCAM2, TCF7L2, HMGA2, RPTOR, BLTP3A, SCARB2, LDLR, TYK2, APOC1, CD226, CDH13, ERBB3, MRPL33, IGF1, APOA5, FTO, RABEP1

Column: pone.0205180.s013.xlsx-Validated_184_DAGs_by_network--Unnamed_20
Caption: (SNPs) identified in their genomic loci (diabetes-associated gene: DAG; p-value < 5 x 10−8; **S8 Table**)  Selected DAGs and validated seeds.(XLSX)  Click here for additional data file
Genes (72): HSD17B12, DNAJB4, HNF4A, POU5F1, HIP1, PEPD, APOE, MTNR1B, TAL1, ZZZ3, FHIT, BCL2, TYK2, LPL, HLA-DRA, GBE1, TOMM40, MTCH2, OAS1, CETP, DMXL2, FOXO3, HNF1B, APOB, GNAT2, RBMS1, ITIH4, RABEP2, LDLR, RPTOR, MAP2K5, IGF1R, SH2B1, PRKN, ABCG8, GCKR, FAM13A, ALDH2, MRPL33, PTPRD, QPCTL, IFIH1, JAZF1, GRK5, ERBB3, ADCY3, NISCH, MAEA, BDNF, APOA5, CFB, SCARB2, SLC2A2, ADIPOQ, KCNMA1, PPARG, TCF7L2, NCAM2, FTO, SH2B3, PLTP, GDF5, KANK1, LEPR, CDH13, CLIP1, FAF1, CD226, RABEP1, PRKD2, MADD, TAP2

Column: pone.0205180.s013.xlsx-Validated_184_DAGs_by_network--Unnamed_40
Caption: (SNPs) identified in their genomic loci (diabetes-associated gene: DAG; p-value < 5 x 10−8; **S8 Table**)  Selected DAGs and validated seeds.(XLSX)  Click here for additional data file
Genes (68): AACS, TBL2, HLA-DQA1, LTA, BAG6, HLA-DPB1, AP4B1, TCF19, TAP2, ITPR1, ESR1, GCKR, HLA-DPA1, RAB5B, LPL, SKIC2, HLA-DQA2, CDKAL1, GPANK1, HLA-DOB, FTO, TUBB, HLA-DRA, TCF7L2, ABCF1, EHMT2, SPOCK1, NFKBIL1, LSM2, E2F3, ABCA1, TNXB, HLA-F, CETP, APOM, TAP1, HLA-B, NECTIN2, PSMB8, SGF29, RNF5, HLA-DOA, ABHD16A, ACSL1, HLA-C, LIPC, AGPAT1, FLOT1, DDR1, POU5F1, PPP1R18, LRIG1, H3C2, GTF2H4, H2AC7, POLR1H, MAGI3, PCSK9, LHFPL7, C2, TRIM26, GABBR1, CFB, BTN2A1, HLA-DMA, PTPRO, APOB, LYRM4

Column: pone.0205180.s013.xlsx-Validated_184_DAGs_by_network--Unnamed_42
Caption: (SNPs) identified in their genomic loci (diabetes-associated gene: DAG; p-value < 5 x 10−8; **S8 Table**)  Selected DAGs and validated seeds.(XLSX)  Click here for additional data file
Genes (73): LY6G5C, SULT1A2, POU5F1, SLC44A4, HLA-DPB1, SYNE1, HLA-DQB1, USP24, TRIM15, CENPU, NRM, E2F3, LTA, HLA-DOB, OR2H2, KLHL3, RNF5, FARS2, PSMB9, PRR3, GTF2H4, HLA-C, PHTF1, HLA-DPA1, HERPUD1, RPGRIP1L, CSNK2B, EGFL8, VARS1, VTI1A, TUBB, AGER, FNDC4, SGSM1, TCF19, BTN3A3, MOG, TAP1, ADAM10, FLOT1, PRRC2A, BAG6, VARS2, HLA-DMB, ATF6B, LY6G6F, BTNL2, DCLRE1B, INTS10, BRI3BP, APOM, TNF, BRD2, H2AC4, TAP2, BCL7B, NIPSNAP3B, NLRC5, EPS8, LDAH, SUOX, NELFE, SLC25A26, PPP1R11, BHLHE40, ATP6V1G2, H3C4, BCL2L15, TOMM40, ZBTB12, PSMB8, CDKAL1, DAB1

Column: pone.0205180.s013.xlsx-112_validated_DAGs_seeds-Unnamed_19
Caption: (SNPs) identified in their genomic loci (diabetes-associated gene: DAG; p-value < 5 x 10−8; **S8 Table**)  Selected DAGs and validated seeds.(XLSX)  Click here for additional data file
Genes (44): BCL2, APOE, TAP2, SH2B1, PRKN, LEPR, IGF1, CLIP1, APOC1, TYK2, FHIT, TCF7L2, HNF1B, MAEA, LPL, PROX1, FAF1, KCNMA1, LDLR, GRK5, BLTP3A, KNG1, IGF1R, RPTOR, INS, ERBB3, HNF4A, FUBP1, SLC2A2, ITIH4, CDH13, HLA-C, ADCY3, MTNR1B, APOB, HIP1, RARB, RABEP1, GNAT2, SCARB2, APOA5, PPARG, ATP2A1, FOXO3

Column: pone.0205180.s013.xlsx-112_validated_DAGs_seeds-Unnamed_20
Caption: (SNPs) identified in their genomic loci (diabetes-associated gene: DAG; p-value < 5 x 10−8; **S8 Table**)  Selected DAGs and validated seeds.(XLSX)  Click here for additional data file
Genes (40): GNAT2, APOE, CFB, CLIP1, HIP1, ADCY3, PPARG, APOA5, IGF1R, RABEP1, FOXO3, TYK2, RPTOR, HNF4A, LPL, LEPR, BCL2, CDH13, NISCH, KCNMA1, SCARB2, SH2B1, TCF7L2, HNF1B, FHIT, POU5F1, RBMS1, SLC2A2, APOB, GRK5, MAEA, HLA-DRA, ERBB3, FAF1, LDLR, TAP2, DNAJB4, ITIH4, PRKN, MTNR1B

Column: pone.0205180.s013.xlsx-112_validated_DAGs_seeds-Unnamed_40
Caption: (SNPs) identified in their genomic loci (diabetes-associated gene: DAG; p-value < 5 x 10−8; **S8 Table**)  Selected DAGs and validated seeds.(XLSX)  Click here for additional data file
Genes (33): HLA-DMA, GTF2H4, HLA-DQA2, LTA, TAP2, LPL, PTPRO, LSM2, TAP1, GPANK1, POLR1H, HLA-DPB1, E2F3, ESR1, HLA-F, HLA-DQA1, NFKBIL1, HLA-DOB, RAB5B, TCF7L2, HLA-DRA, HLA-C, DAB1, ITPR1, APOB, POU5F1, PCSK9, HLA-B, HLA-DOA, RNF5, SKIC2, TUBB, HLA-DPA1

Column: pone.0205180.s013.xlsx-112_validated_DAGs_seeds-Unnamed_42
Caption: (SNPs) identified in their genomic loci (diabetes-associated gene: DAG; p-value < 5 x 10−8; **S8 Table**)  Selected DAGs and validated seeds.(XLSX)  Click here for additional data file
Genes (28): NELFE, PSMB8, AGER, VARS2, CSNK2B, BTNL2, LTA, HLA-DPB1, PPP1R11, TNF, EPS8, HLA-DMB, HLA-C, INTS10, BHLHE40, TAP2, TCF19, HLA-DOB, SUOX, USP24, FLOT1, HLA-DQB1, BRD2, MOG, PSMB9, HLA-DPA1, VTI1A, VARS1

Column: pone.0205180.s009.xlsx-Supplementary_table-PPIN-GO-CANDIDATE_GENES
Caption: found to be colocalized with validated seeds based on GO analysis (S3 Fig and **S4 Table**)  Gene ontology (GO) subcellular analysis.(XLSX)  Click here for additional data file
Genes (54): FN1, AP1S1, HSPA8, HPX, PDIA6, AP2M1, PRKAA1, RAB14, CAV1, SDC1, HACD3, ATP6V1A, TTN, APOA1, PDIA4, SEC24A, APOA4, GNAI2, TUBA1C, RAB5C, RAP1A, B2M, CDK2, ATIC, AHSG, FGA, AP1G1, RHOA, CD74, AP1M1, LRP1, CALR, GNAI3, ALB, ATP2A2, VTN, SEC23A, JUP, FLNA, TUBA1A, CLTC, APOC2, SEC31A, CLU, PTPRF, TFRC, GNB4, CTNNB1, DNAJC6, ATP5F1A, SEC24C, ANXA2, AP1B1, EEF1A1

Column: pone.0205180.s009.xlsx-Supplementary_table-PPIN-GO-DAGS_CLUSTERS_GENES
Caption: found to be colocalized with validated seeds based on GO analysis (S3 Fig and **S4 Table**)  Gene ontology (GO) subcellular analysis.(XLSX)  Click here for additional data file
Genes (67): CFB, TNF, HLA-DQA2, BCL2, LDLR, CDH13, IRS2, HIP1, ESR1, PCSK9, GABBR1, HMGA1, RABEP1, HLA-F, IGF1R, ADCY3, APOE, INSR, VARS1, GRK5, MTNR1B, PTPN1, LEP, FOXO3, SLC2A2, ITPR1, TUBB, GRB14, TCF7L2, HLA-DMA, AVP, IGF1, IGF2, KCNMA1, FAF1, SCARB1, PPARG, LEPR, NISCH, ITIH4, SCARB2, KNG1, HLA-DPB1, HLA-DQA1, LPL, PTPRO, TAP2, APOB, TCF4, POMC, PRKN, AKT2, IRS1, ADRB2, FLOT1, CLIP1, ITPR3, RPTOR, FHIT, ERBB3, HLA-C, HLA-DRA, HLA-B, POU5F1, TAP1, AVPR2, APOC1

Column: pone.0205180.s009.xlsx-Table_A-CANDIDATES_SUBSTRATES
Caption: found to be colocalized with validated seeds based on GO analysis (S3 Fig and **S4 Table**)  Gene ontology (GO) subcellular analysis.(XLSX)  Click here for additional data file
Genes (61): CACNA1A, NCK2, RAB8A, BCAP31, SND1, CCNE1, ACTB, VTN, SPTAN1, RHOA, ERGIC1, CDKN1B, GANAB, TF, CCDC47, ATP1A1, ATP5F1A, NUCB2, P4HB, TUBA1A, PA2G4, CDC42, EP300, TUBA1C, ARHGAP19, NUCLEOLIN, PDIA6, PRKAA1, AHSG, PPIB, ATP6V1A, PDIA4, CCDC93, PXK, DNAJC6, EEA1, EPS8, CLU, MECP2, CTNNA1, APOA4, ABCB1, ANKFY1, DST, CAMKK2, FECH, TTN, ANXA2, RAB1A, CREBBP, GAPDH, GOLGA2, APOA1, NSF, FLNA, HERC1, PI4KA, RAB1B, GNAI3, COPG1, GRIN3A

Column: pone.0205180.s008.xls-IREN-centrality-node_name
Caption: their centrality « Betweenness and Connectivity » scores in the network [22, 26, 27] (**S3 Table**)  IREN and T2D-protomodule construction with Hubaa; GO analysis.(XLS)  Click here for additional data file
Genes (312): ATP6V1F, MAPKBP1, ATP6V1E1, RALGDS, CLINT1, ATP6V0A1, CLU, CCDC17, NAPG, PGRMC1, ABCB1, PLP2, MYL12B, HSD17B12, GULP1, LAMTOR3, PPIB, RAB1B, CAPZB, ECE1, PA2G4, RAB7A, COMMD6, GOSR1, MED13L, TF, ASB6, SMC1A, TFRC, GAPDH, SLC2A2, GLG1, BSG, CTNNA2, ABCC2, SEC23A, KIF5A, PRDX1, ASGR2, GOSR2, GTPBP4, HSD17B4, APOC1, TOM1L1, RBPMS, KDELR1, TECR, APOH, FGB, B2M, SNX3, SEC22B, HACL2, PRLR, CDKN1B, STX12, LONP1, TMED2, CEP164, SPEG, ATP5F1A, GBP1, ERGIC3, CEACAM1, SEC31A, CYB5R3, ARCN1, POR, HERC1, RAB6A, CCDC47, F12, MGAT2, ERBB4, APOC2, ARHGAP33, SCAMP3, SPTAN1, APOE, ROCK1, ATP7B, COPB1, FGA, LMAN1, AP1S1, AHNAK, AP2M1, TRIM14, VAMP3, CAV1, DSP, COMMD3, RAB22A, FCGRT, C3, COMMD2, KIF3C, C1QC, PARD3, MSR1, GLUD1, ATP5F1D, SARS2, TUBA1C, AP1G1, COMMD4, TUBA4A, SURF4, SEC24A, CCDC93, SLC27A2, FGG, EPS8, RAC2, TMED7, GRB14, TUBA1A, EHHADH, STAB2, IGFBP7, SIGIRR, MICAL3, BCAP31, NUCB2, SNAP29, COL1A1, ERP44, RAB14, ATIC, SEC24C, ATP6V1A, CTNNA1, MAN2A1, RAB11B, PDIA3, FECH, NAPA, M6PR, RAC3, DST, GOLIM4, CPT1A, GOLGA2, RAP1A, PLG, STAT1, LAMTOR1, GBF1, CYCS, CYP2E1, EEA1, ITPR1, CD74, RAP1B, LRP1, COPZ1, RAB2A, RAB11A, TTN, PI4KA, TFR2, APOA1, RHOC, NPY5R, SLC4A1, SDC1, BAIAP2L1, TLR4, SEC61A1, CPS1, TNS3, KNG1, DNAJC13, AHSG, PATJ, SYTL1, PDIA6, RIBC1, COMMD7, NGEF, NUCB1, ABCA6, CERS2, MYADM, ATP1A1, PIGR, CACNA1A, FLNA, CIT, INSR, GANAB, VAMP7, ATP5F1B, HRG, ASGR1, CYP4F2, LAMP1, PHB2, PRKAA1, ATP6V1G1, ARL8B, VAMP2, PDIA4, CLTC, HBB, VAMP8, STX7, CCNE1, COMMD1, RHOA, DRC4, CTNNB1, RAB1A, BCL9, TM9SF1, GNAI3, DOCK11, AP1M1, APOC4, CHMP2B, CALR, ERCC6L, VTN, TP53BP2, BST2, HPX, COMMD5, POLR2A, MTHFD1, TM9SF4, PON1, ITGA4, DHRS1, COPE, SLC25A5, CAMKK2, SCAMP2, APOA5, APOA4, VPS29, HACD3, RAB5C, RAB8A, RAB3GAP1, MARF1, SNX27, CAPN7, CHD7, TMED4, SND1, NCK2, SEC61B, STIP1, VPS26A, NSF, ANXA2, WDR48, CYP1A2, PTPN6, NRBF2, AP1B1, TMED9, GNB4, GNAI2, HPR, ACTB, ALDOB, ATP6V1B2, APOB, TMED10, MAGEB2, RRBP1, DNAJC6, CDC42, COMMD9, SERPINF1, RAC1, GOLGA5, CAMLG, STXBP3, IGF2R, ERGIC1, JUP, SNX2, FCGR2B, VTI1B, RIBC2, ACO1, COPA, VPS26B, PXK, COPG1, PTPRF, CCDC87, SCAMP1, RAB10, H1-5, CDK2, P4HB, C4A, CHMP4B, TGFB2, CYB5A, CCDC22, CREBBP, VPS35, PDCL, MECP2, NUCLEOLIN, RAB17, PRDX4, ANKFY1

Column: pone.0205180.s008.xls-Proto-T2D_module-centrality-node_name
Genes (183): ADCY3, AGPAT1, TAL1, IRS2, ABHD16A, AVPR2, NR0B2, TCF4, AP4B1, HMGA2, KCNMA1, TBL2, PRKD2, LYRM4, ADRB2, FUBP1, HLA-DQA2, TUBB, NISCH, TNF, HLA-DQB2, SH2B3, HSD17B12, KNG1, GRK5, TNXB, BLK, NELFE, GCKR, SCARB2, BTN2A1, ABCG8, LDLR, CAPN10, MTCH2, NTRK2, INS, ITIH4, FTO, MACROD1, CFB, ATP2A1, CLIP1, IGF1R, QPCTL, SCARB1, HLA-DOB, IGF2, ZZZ3, POU5F1, PPP1R18, KIF11, NEUROD1, E2F3, BAG6, GPD2, LTA, DDX39B, NECTIN2, LRIG1, GRB14, ESR1, HNF1A, ERBB3, CETP, MADD, LEPR, TAP2, TYK2, POMC, TAP1, PTPN1, HMGA1, HLA-B, PEAK1, ANK1, PROX1, PPARGC1B, APOM, HLA-DOA, IGF1, GPANK1, APOC1, PEPD, MC3R, PSMB8, HLA-DQA1, INSR, BCL3, TCF7L2, DDR1, JAZF1, TRIM26, H3C2, SH2B1, PPARG, MTNR1B, HLA-DPB1, SDC3, KIAA1671, ENPP1, SLC2A2, IRS1, ACSL1, RNF5, FLOT1, HLA-DRA, TOMM40, TCF19, NCAM2, MRPL33, CDKAL1, HIP1, SGF29, HLA-F, RARB, KLF11, FAM13A, AKT2, FOXO3, PLTP, IDE, MC4R, ADIPOQ, RABEP2, NUDT3, RAB5B, APOA5, ALDH2, MAEA, LEP, GTF2H4, AGRP, PTPRD, FOXA2, DAB1, AKR1C2, APOB, GCK, FAF1, LIPC, CD226, HNF4A, TAF11, SPOCK1, GHRL, EHMT2, GBE1, GNAT2, HLA-C, IFIH1, CDH13, ITPR1, VARS1, C2, BCL2L15, RBMS1, GDF5, RPTOR, BCL2, ABCF1, VPS33B, PTPRO, MAP2K5, POLR1H, GABBR1, LPL, KANK1, RABEP1, DMXL2, AVP, MRAP2, APOE, FHIT, ITPR3, HNF1B, OAS1, ADRB3, BDNF, HLA-DMA, MAGI3, PRKN, PCSK9

Column: pone.0205180.s008.xls-Proto-T2D_module-GO-BP-Unnamed_1
Genes (181): SH2B1, MC4R, HIP1, MTCH2, FOXO3, TRIM26, HLA-C, HLA-DPB1, PRKN, MRAP2, GCKR, SLC2A2, PPARG, BCL2L15, NISCH, ZZZ3, LDLR, TOMM40, GCK, POMC, ADRB2, MTNR1B, ATP2A1, NEUROD1, MRPL33, HSD17B12, CDKAL1, NR0B2, APOC1, FUBP1, INSR, IDE, BAG6, KCNMA1, PLTP, CETP, RNF5, BCL2, HLA-DQA1, KNG1, RAB5B, NUDT3, LEP, FOXA2, PPARGC1B, H3C2, GPD2, CAPN10, POLR1H, LPL, SH2B3, FLOT1, POU5F1, IRS1, SGF29, GRB14, PRKD2, RPTOR, SDC3, NTRK2, MADD, RABEP2, MC3R, IFIH1, SCARB1, ACSL1, ENPP1, TCF4, ABCG8, HLA-DOA, TAL1, RABEP1, GHRL, CD226, APOM, EHMT2, ANK1, OAS1, FHIT, LIPC, ADIPOQ, PROX1, VARS1, KANK1, APOE, JAZF1, DDR1, ITPR3, MAGI3, HLA-DQA2, TYK2, AVPR2, IGF1R, HLA-DOB, PTPRO, ERBB3, GBE1, TCF7L2, TCF19, HMGA1, ADRB3, HMGA2, AVP, PEAK1, LEPR, FAM13A, APOA5, AGRP, FTO, TAP1, PEPD, HNF1B, QPCTL, BDNF, INS, NCAM2, PTPRD, TNXB, SPOCK1, KLF11, PSMB8, GNAT2, KIF11, LRIG1, DMXL2, IGF1, CLIP1, AKT2, HLA-DRA, FAF1, DDX39B, RBMS1, RARB, MACROD1, PTPN1, HLA-F, E2F3, ITPR1, SCARB2, HLA-DMA, BCL3, IRS2, TNF, CDH13, KIAA1671, HNF4A, HNF1A, ESR1, BLK, TAP2, ABHD16A, GTF2H4, MAP2K5, IGF2, PCSK9, HP, BTN2A1, DAB1, LTA, GRK5, LYRM4, TAF11, APOB, ALDH2, GDF5, C2, HLA-B, AGPAT1, GABBR1, VPS33B, AKR1C2, TBL2, MAEA, ITIH4, AP4B1, ABCF1, TUBB, GPANK1, HLA-DQB2, CFB, ADCY3

Column: pone.0205180.s008.xls-IREN-T2D_module-Gene_Ontology-Unnamed_1
Genes (100): LRP1, SEC31A, RHOA, P4HB, FLNA, SEC24A, PI4KA, AP1M1, PRKAA1, B2M, ATP1A1, APOC2, NUCB2, ATIC, BCAP31, RAB5C, ACTB, NSF, ALB, VTN, CCDC93, JUP, GNAI2, SND1, GAPDH, EEF1A1, EP300, CDK2, APOA1, GANAB, SPTAN1, MTHFD1, TUBA1C, ARHGAP19, CLTC, TTN, GNB4, CACNA1A, RAB1B, RAB14, COPA, ATP6V1A, SEC23A, GNAI3, TUBA1A, ANXA2, HERC1, MECP2, RAP1A, CDC42, AHSG, PDIA4, ABCB1, ATP5F1A, SDC1, HPX, NCK2, CREBBP, AP1S1, ATP5F1B, APOA4, TFRC, PTPRF, ATP2A2, SEC24C, GOLGA2, CLU, AP1B1, CAV1, PA2G4, CTNNA1, DST, DNAJC6, AP1G1, CAMKK2, RAB1A, CCDC47, EEA1, FECH, FGA, GBF1, CALR, RAB8A, HP, PXK, CCNE1, NUCLEOLIN, PDIA6, PPIB, EPS8, AP2M1, CD74, GRIN3A, CTNNB1, ERGIC1, CDKN1B, PTPN6, ANKFY1, TF, HSPA8

Column: pone.0205180.s008.xls-Proto-T2D_module-GO-CC-Unnamed_1
Genes (180): KLF11, QPCTL, BCL3, ZZZ3, APOC1, FUBP1, NEUROD1, HMGA1, AVP, KNG1, PSMB8, GABBR1, APOA5, HLA-DRA, IRS1, ATP2A1, HLA-B, GPD2, PLTP, LEPR, APOE, ERBB3, AKT2, FAF1, BCL2L15, MAGI3, BDNF, HIP1, ITPR1, NTRK2, DMXL2, RARB, GRB14, LRIG1, APOM, GCKR, PTPN1, MC4R, NISCH, NUDT3, CAPN10, TCF19, LPL, ACSL1, C2, SH2B1, TAP2, FAM13A, HNF1B, IGF1, HNF1A, ALDH2, H3C2, AKR1C2, TYK2, MACROD1, AP4B1, LYRM4, GPANK1, TUBB, CFB, INSR, SDC3, HLA-DOA, MADD, TBL2, RABEP2, ADRB2, KIF11, MAEA, HLA-F, AGRP, FHIT, SGF29, LEP, KANK1, IGF1R, HLA-DQA2, CD226, SPOCK1, CDH13, PPARG, VARS1, HLA-DQB2, RABEP1, IRS2, FOXA2, PCSK9, GDF5, RNF5, FOXO3, DDR1, ESR1, FLOT1, HLA-DPB1, SCARB1, MAP2K5, TAF11, GNAT2, HSD17B12, GTF2H4, BCL2, SCARB2, TCF4, MC3R, KIAA1671, PRKD2, ABCG8, PRKN, GCK, ENPP1, IGF2, POLR1H, ADRB3, HLA-DMA, OAS1, BTN2A1, GBE1, FTO, PPARGC1B, ITIH4, HLA-DQA1, AGPAT1, TNXB, TAP1, JAZF1, GHRL, HLA-C, EHMT2, ADCY3, ITPR3, PTPRD, RPTOR, TNF, TCF7L2, VPS33B, DAB1, MTCH2, KCNMA1, POMC, IDE, ABCF1, CDKAL1, NR0B2, RAB5B, NCAM2, AVPR2, PEAK1, SLC2A2, LTA, PTPRO, PEPD, INS, TRIM26, BAG6, HNF4A, CLIP1, GRK5, HLA-DOB, TOMM40, ABHD16A, POU5F1, DDX39B, TAL1, CETP, HMGA2, E2F3, LDLR, MRAP2, APOB, LIPC, ADIPOQ, IFIH1, MRPL33, PROX1, ANK1, SH2B3, RBMS1, BLK, MTNR1B

Column: pone.0205180.s008.xls-IREN-T2D_module-GO-CC-Unnamed_1
Genes (99): PA2G4, RAB1A, TF, GBF1, FGA, PPIB, CAV1, TFRC, CCDC93, CDKN1B, NUCB2, CCDC47, AHSG, EP300, ANXA2, HPX, COPA, FLNA, GNAI2, AP2M1, PI4KA, DNAJC6, APOA1, B2M, AP1M1, AP1S1, HSPA8, CAMKK2, PTPRF, APOA4, HERC1, GOLGA2, ATIC, CCNE1, SEC31A, NUCLEOLIN, ALB, SEC24C, SDC1, RAB1B, BCAP31, ATP2A2, MTHFD1, CD74, FECH, GAPDH, VTN, LRP1, ABCB1, ARHGAP19, PRKAA1, EEF1A1, TUBA1A, SEC23A, DST, CREBBP, CALR, CDC42, ACTB, ATP5F1A, EEA1, CTNNB1, CLTC, GNAI3, NCK2, SND1, NSF, APOC2, GRIN3A, CTNNA1, AP1B1, AP1G1, PDIA6, EPS8, GNB4, RHOA, MECP2, CDK2, RAB14, JUP, PDIA4, ERGIC1, GANAB, ATP1A1, TTN, PXK, P4HB, PTPN6, ATP6V1A, RAB8A, SPTAN1, RAB5C, SEC24A, CLU, ATP5F1B, TUBA1C, ANKFY1, RAP1A, CACNA1A

Column: pone.0205180.s010.xlsx-Deatailed_fine_mapping_analysis-Candidate_genes
Caption: list of 130 IREP coding genes falling in genomic loci reliably associated with diabetes (**S5 Table**)  Fine mapping analysis: LD analysis of IREP coding genes and DAGs variants.(XLSX)  Click here for additional data file
Genes (134): FOXP2, CCDC47, ATP2A2, TECR, CACNA1A, H1-5, ADAMTSL3, COMMD4, VPS8, EPS8, HSPA5, NAALADL2, CPS1, CAMLG, MED13L, ARHGAP19, NUCB2, CNTN1, INSR, ITIH4, CTNNB1, SNX27, PXK, CLINT1, DRC4, ZNF839, COPG1, RAB1A, B2M, ERGIC1, CAMKK2, SEC24A, CAPZB, PARD3B, ITPR1, UTRN, DNAH11, TRHDE, CTNNA2, RPS20, HERC1, TDRD12, SPAST, HSD17B12, MICAL3, APOA5, RALY, ATG16L2, KAT7, MTCH2, ABCB11, CDC42, CREBBP, GBF1, RPS13, KNG1, TET2, RPL13, PEAK1, COMMD2, TFRC, TRIP12, GULP1, MAPKBP1, COMMD5, STXBP3, FMO5, ITM2B, APOB, SEC31A, FHOD3, COL24A1, SLC2A2, CDK2, ERBB4, CCDC93, SLC10A1, ITIH2, RPL7, MAN2A1, TPST1, DST, ABCB1, SNAP29, PTPN6, GNB4, RAB14, GRIN3A, FECH, OTUD7A, NAPG, ARPIN, PPP1R12B, COPA, RPL6, NSF, CADPS, PON1, IGFBP7, ARHGEF28, PDE8A, RYR3, CIT, VPS26A, PARD3, NCK2, RPL8, EEA1, CCNE1, ANKFY1, SND1, RIOX2, COL2A1, HSPA8, BLTP3A, CYB5A, FKBP15, AP2M1, RPL31, ZNF518B, COL16A1, TTC21A, RAB8A, SNX2, M6PR, ITIH3, VPS26C, DOCK3, PI4KA, ACSL1, ATP5F1B, ADAMTS5, ERGIC3, RALGAPA1

Column: pone.0205180.s010.xlsx-Candidates_by_fine_mapping-HUGO-symbol; pone.0205180.s010.xlsx-Candidates_by_fine_mapping-HUGO-symbol_1; pone.0205180.s010.xlsx-Candidates_by_fine_mapping-HUGO-ensembl_gene_id
Genes (130): H1-5, RAB8A, MTCH2, PON1, OTUD7A, ITIH4, KNG1, CAMKK2, COPG1, ZNF839, SNX2, ITIH3, TTC21A, GNB4, CACNA1A, VPS26C, TPST1, COL2A1, COL16A1, CCNE1, RIOX2, PTPN6, M6PR, PXK, INSR, SND1, HSD17B12, NAPG, MED13L, EPS8, ITIH2, TRIP12, FHOD3, COL24A1, ERBB4, RPS13, SEC31A, VPS26A, COPA, SNAP29, ATP2A2, NSF, AP2M1, CDK2, TRHDE, COMMD5, PARD3, SLC2A2, CCDC93, CNTN1, HSPA8, CTNNB1, CADPS, DRC4, CTNNA2, ITPR1, ATP5F1B, COMMD2, ABCB11, CAMLG, SNX27, ERGIC3, SLC10A1, CAPZB, EEA1, PARD3B, APOA5, MAN2A1, ATG16L2, VPS8, CCDC47, FKBP15, RPL6, TET2, STXBP3, DOCK3, RAB1A, FMO5, HERC1, RYR3, GULP1, TDRD12, GRIN3A, RPL8, CIT, TFRC, PI4KA, UTRN, RALY, APOB, IGFBP7, FECH, ITM2B, KAT7, RPL7, ZNF518B, ARPIN, MAPKBP1, NUCB2, BLTP3A, RPS20, ERGIC1, ADAMTSL3, CDC42, SEC24A, ACSL1, RALGAPA1, CYB5A, NCK2, TECR, MICAL3, ANKFY1, CPS1, ABCB1, GBF1, FOXP2, RPL31, CLINT1, DST, CREBBP, ADAMTS5, DNAH11, RAB14, PEAK1, ARHGAP19, COMMD4, RPL13, HSPA5, B2M, PPP1R12B

Column: pone.0205180.s010.xlsx-Candidates_by_fine_mapping-HUGO-prev_symbol
Genes (32): ITIH4, MAN2A1, CTNNB1, DRC4, HSPA8, PPP1R12B, ZNF839, CYB5A, DST, RALGAPA1, COPG1, PON1, VPS8, CCNE1, FKBP15, ATP5F1B, HSPA5, UTRN, H1-5, RPL6, SEC31A, SLC2A2, ACSL1, CREBBP, TET2, BLTP3A, PARD3B, KAT7, MED13L, AP2M1, VPS26A, PI4KA

Column: pone.0205180.s010.xlsx-Candidates_by_fine_mapping-HUGO-cosmic
Genes (126): RPS20, COL24A1, VPS26A, IGFBP7, GBF1, DST, COMMD4, RALY, EEA1, CTNNB1, TECR, ERGIC3, H1-5, CADPS, B2M, CIT, HSPA8, TFRC, SNAP29, MICAL3, CDK2, MED13L, RPS13, PARD3, SEC31A, ANKFY1, CNTN1, RALGAPA1, ERBB4, CLINT1, CCNE1, RYR3, APOB, CTNNA2, COMMD2, NAPG, MAN2A1, TRHDE, SLC10A1, ERGIC1, ADAMTS5, RIOX2, RAB1A, ABCB11, GRIN3A, RPL13, PON1, ATP5F1B, PXK, KNG1, CYB5A, CAMKK2, CACNA1A, BLTP3A, FMO5, RPL8, SLC2A2, TPST1, HSD17B12, STXBP3, ITM2B, NSF, PARD3B, TRIP12, ITPR1, FECH, RAB8A, SEC24A, CPS1, VPS8, SNX2, UTRN, EPS8, HSPA5, APOA5, GULP1, MTCH2, ABCB1, TDRD12, DOCK3, DRC4, TTC21A, COL16A1, FOXP2, M6PR, PPP1R12B, NUCB2, ZNF839, FHOD3, NCK2, ATG16L2, COMMD5, FKBP15, SND1, ITIH4, CREBBP, COPA, MAPKBP1, COL2A1, ADAMTSL3, ACSL1, SNX27, VPS26C, CDC42, HERC1, CCDC47, ITIH2, INSR, GNB4, TET2, ATP2A2, RAB14, OTUD7A, CAPZB, RPL31, AP2M1, ZNF518B, DNAH11, CCDC93, RPL6, ITIH3, CAMLG, PI4KA, ARHGAP19, PTPN6, RPL7

Column: pone.0205180.s011.xls-RNAseq-109_candidate_genes-CANDIDATE_GENES
Caption: criteria, consequently forming a first pool of IREP candidates based on gene expression regulation (**S6 Table**)  TF motifs and coexpression analysis.(XLS)  Click here for additional data file
Genes (109): AP1S1, DSP, CYP2E1, RAB1B, TFR2, P4HB, CTNNA1, ACTB, MARF1, CDC42, POR, RBPMS, EHHADH, RAB8A, BCL9, COL1A1, COPG1, ANKFY1, CD74, APOA4, SEC24C, HCLS1, CACNA1A, SMURF2, ATP5F1B, SEC23A, SPTAN1, AP1G1, PHB2, GOLGA2, ABCB1, PTPN6, CCDC93, PPIB, GNAI2, ERGIC1, CLU, EEF1A1, EPS8, PRLR, APOH, SMC1A, APOA1, GTPBP4, TP53BP2, NSD3, CALR, EP300, RAP1A, DRC4, RAB2A, GANAB, SND1, GBF1, STIP1, MECP2, ATIC, ATP1A1, NUCLEOLIN, TOM1L1, FCGR2B, AP1M1, PTPRF, RAB11B, JUP, AP1B1, CYB5R3, RAB5C, ATP2A2, FECH, MTHFD1, TNS3, PLG, CYB5A, CAV1, AHSG, CLTC, NPY5R, HPX, VPS26B, RAB17, SDC1, COPA, LRP1, CDK2, TF, FGB, ASGR1, BCAP31, CDKN1B, SCAMP3, STAT1, COPE, VTN, APOC2, C3, SLC4A1, PON1, ABCC2, ALB, FGA, ACO1, FCGRT, MSR1, CAPZB, PA2G4, PI4KA, B2M, GAPDH

Column: pone.0205180.s011.xls-RNAseq-109_candidate_genes-Ensembl_Gene_ID
Caption: criteria, consequently forming a first pool of IREP candidates based on gene expression regulation (**S6 Table**)  TF motifs and coexpression analysis.(XLS)  Click here for additional data file
Genes (123): ATP2A1, PEPD, LPL, NTRK2, E2F3, ITPR1, IRS2, DMXL2, INS, HIP1, FLOT1, BDNF, HNF1A, GTF2H4, GCK, LEPR, ITPR3, PEAK1, TCF7L2, HMGA1, ADRB3, PRKN, SLC2A2, RNF5, AKR1C2, NISCH, HLA-F, LYRM4, AKT2, PPP1R18, HLA-DPB1, CFB, MADD, APOC1, TAP1, KANK1, ANK1, PRKD2, IDE, APOE, BCL3, HLA-DQB2, BTN2A1, GBE1, GRK5, HLA-C, GABBR1, EHMT2, ESR1, VARS1, ERBB3, ALDH2, PTPN1, TNF, PPARG, NEUROD1, TAL1, SH2B1, OAS1, LEP, IGF1, RARB, ABCF1, ITIH4, NR0B2, HLA-B, RAB5B, FUBP1, GHRL, KCNMA1, KLF11, KNG1, LTA, HLA-DMA, DAB1, APOB, BLK, LDLR, PROX1, HLA-DRA, ADRB2, RABEP1, FOXO3, HLA-DQA1, APOM, QPCTL, INSR, DDX39B, HLA-DOA, AGRP, C2, MRAP2, PLTP, GNAT2, HNF4A, NELFE, PSMB8, ADCY3, HLA-DQA2, HLA-DOB, TUBB, CLIP1, GCKR, IRS1, TYK2, TBL2, ZZZ3, TAP2, SCARB1, ABCG8, DDR1, RPTOR, KIF11, IGF1R, APOA5, IFIH1, BCL2, FAF1, GPANK1, MAEA, IGF2, CDH13, BAG6
